Paper: PMC8657588
Gene lists read by software from the paper's tables and supplementary files (Rummagene). Names were converted to human gene symbols, whatever the organism studied; row order is not kept.

Column: ijms-22-12743.nxml--TLRs
Caption: treatment, while a more comprehensive list of the main TLR agonists is present in **Table 3**  List of agonists of Toll-like receptorsTLR1/2TLR2/6TLR2TLR2/4TLR3TLR4TLR5TLR7TLR8TLR9
Genes (8): TLR9 TLR4 TLR5 TLR2 TLR7 TLR3 TLR1 TLR8

Column: ijms-22-12743.nxml--Target
Caption: treatment, while a more comprehensive list of the main TLR agonists is present in **Table 3**  List of agonists of Toll-like receptorsTLR1/2TLR2/6TLR2TLR2/4TLR3TLR4TLR5TLR7TLR8TLR9
Genes (7): TLR5 TLR3 TLR2 TLR9 TLR8 TLR7 TLR4
